Paper: PMC10105960
Source: Rummagene, which extracts columns of genes from supplementary tables. Genes are given as human symbols even where the study used another organism, and not in the table's order.

Column: 12935_2023_2913_MOESM2_ESM.docx-0-MRCC_I
Caption: STAD tissues and normal tissues. The information on these genes was depicted in Table **S2**  Supplementary Material 2
Genes (11): NDUFB8, NDUFV3, NDUFA1, NDUFS7, NDUFB10, NDUFS4, NDUFB7, NDUFA9, NDUFC2, NDUFA6, NDUFC1

Column: 12935_2023_2913_MOESM2_ESM.docx-0-MRCC_IV
Caption: STAD tissues and normal tissues. The information on these genes was depicted in Table **S2**  Supplementary Material 2
Genes (11): COX5B, COX4I1, COX7B, COX7A1, COX7C, SURF1, COX6C, SCO1, COX11, COX8A, COX15

Column: 12935_2023_2913_MOESM1_ESM.docx-0-MRCC_I
Caption: from wiki pathways (https://www.wikipathways.org/). The full details of these genes are shown in Table **S1**  Supplementary Material 1
Genes (41): NDUFB3, NDUFB5, NDUFS4, NDUFC1, NDUFV3, NDUFB7, MT-ND4, NDUFA7, NDUFV2, NDUFA12, NDUFA9, MT-ND3, NDUFA10, NDUFS8, NDUFS3, NDUFS1, NDUFS2, NDUFB2, NDUFC2, NDUFB10, MT-ND2, NDUFB9, NDUFV1, MT-ND5, NDUFB4, NDUFA8, NDUFA5, NDUFAB1, MT-ND6, NDUFS5, NDUFB6, NDUFA3, NDUFS6, MT-ND1, NDUFB1, NDUFB8, NDUFS7, NDUFA1, NDUFA2, MT-ND4L, NDUFA6

Column: 12935_2023_2913_MOESM1_ESM.docx-0-MRCC_III
Caption: from wiki pathways (https://www.wikipathways.org/). The full details of these genes are shown in Table **S1**  Supplementary Material 1
Genes (8): UQCRB, UQCRH, UQCRC1, UQCR11, UQCRC2, UQCRFS1, MT-CYB, UQCR10

Column: 12935_2023_2913_MOESM1_ESM.docx-0-MRCC_IV
Caption: from wiki pathways (https://www.wikipathways.org/). The full details of these genes are shown in Table **S1**  Supplementary Material 1
Genes (22): COX6A1, COX7A2L, SCO1, COX17, COX7A2, COX7A1, COX5B, COX6A2, COX4I1, MT-CO1, MT-CO2, COX7B, COX6C, COX7C, SURF1, COXFA4, COX15, COX6B1, COX8A, COX11, COX5A, MT-CO3

Column: 12935_2023_2913_MOESM1_ESM.docx-0-MRCC_V
Caption: from wiki pathways (https://www.wikipathways.org/). The full details of these genes are shown in Table **S1**  Supplementary Material 1
Genes (19): ATP5PO, ATP5F1D, ATP5F1E, ATP5IF1, ATP5PD, ATP5MC1, ATP5MF, ATP5F1A, ATP5F1C, MT-ATP6, DMAC2L, MT-ATP8, ATP5MC3, ATP5PF, ATP5ME, ATP5MC2, ATP5MG, ATP5F1B, ATP5PB
